Paper: PMC12721125 (part 83 of 164)
Source: Rummagene, which extracts columns of genes from supplementary tables. Genes are given as human symbols even where the study used another organism, and not in the table's order.

Column: peerj-13-20467-s006.xlsx-c5_go_v2023_2_Hs_symbols-Unnamed_246
Genes (691): NCAN, YEATS4, PNLDC1, HTR1B, DEFB126, DBF4, STK11, IL13, PRKACA, CDKN1A, IGBP1, LTBP1, DRAM2, KIF20B, CDK1, TRPC1, CROCC, KIF3B, FOSL1, HDX, PLXNA4, ID3, UTP4, FAM20B, CSH2, MADD, MAP1B, ZFP36L2, PARP1, KCNK2, PLA2G4B, TRIM24, UFL1, CMPK1, STXBP4, TREM2, METTL18, INTS13, NEUROD1, NAGLU, IRF7, SOD2, DHX33, PHLDB2, FCGR3A, F2R, CD3G, TFAP2B, CERS1, GABRD, HNF1B, DLG4, NCKAP1, SOD1, VAMP8, CDK11B, EPHB3, GPC1, RPS6KB1, DIO3, HTR2A, CAPRIN1, JAK2, FBXL14, EFHC1, CHMP4C, KRT17, NAAA, CARD18, GAS6, NCKAP1L, CHRNA4, SHANK1, ESR1, GUCA1A, CSF2, DHX15, LNX1, NAV3, GATA6, FGF23, RABGEF1, POPDC2, DNAJB2, SAMD4A, MCM6, LRP2, FOXM1, SPEN, DYRK1A, GRIK3, CDC42, CNNM4, ELANE, KLRC1, WNK2, FBLN2, H2BC1, SGO1, FIGN, KCND1, NEK3, CFLAR, HDAC2, OPRM1, DAG1, FGFR3, GBA1, RUNX1, EDA2R, SOCS4, SCN11A, MOSPD2, CEP295NL, DSCAM, HRG, PEX5, CDC26, PTPRE, OGT, PPIF, CHP2, BECN1, MYC, PMAIP1, IRF4, SQSTM1, LGALS3, CXCL17, SMOC2, PIH1D1, VIM, MATR3, HOXB13, RAB26, RHOD, TDRKH, TYMP, MARCKS, TIAM1, IL7R, SHISA8, CTNNBL1, HIF1A, GNL3L, REM2, KIF4B, ARNT, ENG, TMEM9B, DRG1, TAFAZZIN, CTSW, PABIR2, HSP90AA1, HMGA2, PPP1R16B, ZNF830, SMARCC2, PLEC, RYR1, CAVIN3, SLC8A1, SASH3, PLXNA1, OR4C16, LIMD1, SARDH, SIAH1, IRGM, LRRC4C, HSPA2, MAPK15, PTPRH, SIGLEC1, TREX1, RAB1A, KANK4, INHBA, SP100, SLC5A1, GRIK5, OR51D1, CGB3, XRCC3, MINAR1, TMEM150A, DCN, GRP, PPP1R15A, MIMS2, TLR4, CDH13, VAMP3, CORO1A, SLC18A1, CDC23, SLC18B1, FANCI, MYLK, IRS1, CDY1B, CUL2, KCNK4, DGKE, HACL2, PUM2, EXOC4, PCSK1, SFRP1, KCNN4, PSMC4, GJB2, SLC17A7, PTPRD, CXCL13, CBL, OR2AK2, PIP4P2, CLDN3, SLC20A2, CELSR2, CMA1, CCNA2, POLR3G, FBH1, FBXO10, ERFE, IP6K1, H3-3B, MDH1, OR4D5, TNFSF10, MYH10, VPS13A, PUSL1, P2RX2, YY1, CD27, CHRM4, PIDD1, E2F5, DNAH3, ELK1, TOM1L1, CYP4A22, SH3RF1, FLNA, PELO, SPART, CHRNA6, PARL, NKRF, INTS11, CRHR1, ITGB1, KDM1A, SEPTIN2, NOP53, CISH, IRX3, PLPPR4, STX4, DGUOK, UCP2, HDAC1, TMSB15C, CHMP2B, MEIOC, CRYGD, SORL1, EPB41L4B, COL4A1, TUBB, EGFR, MYCL, SOX9, NECTIN3, KCNA6, INPP5K, RPA4, NXN, CD14, RNGTT, SERPINA7, GOLGA4, CCL22, HTR1A, WFS1, LGR4, FBF1, LRRN1, OSBP, RBM15, DAB1, FREY1, RFTN1, RIPK3, CNOT1, LCTL, PKD1L3, TLR3, HSPD1, SCGB2A1, RASA3, RIMS2, TARDBP, TOMM70, EPDR1, CDON, MYEF2, PAN2, SULT2A1, RECK, EREG, ZFP69, BTK, MYL2, GGTLC1, TREM1, CD86, MRPL14, DHX36, PI4K2A, FANCD2, VIP, ELMO3, HSPA1B, SPDL1, SLC25A32, CEP120, PFN3, GFI1B, INTU, EIF4G1, IHH, FBXL19, SCARB1, ULK1, TRIM21, GBGT1, DVL3, ELP1, GOLGA5, RNF152, NRP1, SHH, NDUFS6, GTSE1, CNTNAP1, GDI1, CCNI, CXCR2, KCNJ3, YME1L1, MDK, SEMA3F, LONP1, MAP1A, SPRY1, RBL2, TERF2, SOS2, FLT3, ERF, CLCNKA, RIMBP3B, HECTD1, NME5, HSPB1, CLEC12A, CD1B, EPG5, HDGFL3, PEF1, RAG1, PPARG, GAL3ST2, SAPCD2, RIOK2, ENTREP1, LRRC26, SELP, KRT1, CDC20, TRIM46, KDM4C, ZFP36L1, GREM2, GEMIN2, MYO16, FBXO5, SORT1, EXOSC6, SLC1A5, HGFAC, TBC1D24, PDGFRB, HOXC11, TPR, RBPJ, SEMA6B, DIXDC1, H3C6, CYP27C1, NLRP7, PPIAL4A, MAGOHB, MAP1LC3B, F2, NIN, COX4I2, NCR3, COL4A3, CD81, KCNB1, PHF6, GNA14, IGSF5, FLRT1, UBXN1, NLRP1, FOXP3, INO80, TSPO, GPLD1, SLC22A8, LEP, RAB22A, SLC39A6, EIF4E3, PPP1R13L, THOC1, RPSA2, RNF41, UQCRH, FLCN, HSPA8, DHX9, MFN2, MED30, TFG, CPNE9, PRPF18, P3H4, RAB37, LOXL3, CDH1, NUMB, IL1B, PIGH, SCN3B, DACT2, P2RY4, CTTN, LGALS9B, TMSB15B, RFPL1, SOX15, CACNG2, MT-ND3, CNTNAP2, GPM6A, NANOS2, ING2, ERBIN, MSX2, CORO1B, KCNJ5, MARCHF5, DMAP1, TCF21, SF3B2, TLR2, RORB, CHCHD4, MARCHF2, RNF26, GP5, GTF2I, HRH3, CLN3, CSF3R, TNNI3, NF1, MAPK14, XIRP2, EBF3, MYO19, TESPA1, CDC42EP4, KMT5C, CR1, RELA, KCNK3, GPD1, HOXA2, OR4M1, RAD23B, TNFAIP3, HPN, DHFR2, ERLIN1, YAP1, SNX14, REST, ITPR1, GRIN1, PDGFRA, CAD, SMARCAL1, PSMD1, TGFB1, HCK, HAP1, EZH2, FOXRED1, FST, TUT7, PPAT, SLC4A8, GALP, RPL23, PICK1, MB, IL10, PAX8, TIFAB, EDAR, MEIOB, RSAD2, IL1R1, DDB1, TMIGD3, KAT7, GRM3, SPAG4, CARD19, DDX11, MKS1, DLEC1, L1CAM, PDSS2, SMARCC1, SIAH3, CLIC1, RGN, YTHDF2, CELA2A, DNER, FBP2, KAT5, MAPK8IP3, CYP4F8, TGFB3, RGPD5, KCNJ11, GABARAPL2, LRPAP1, RPS6KA3, QSOX1, LILRB4, EP300, ZW10, NEFL, LAMTOR2, CNOT4, PID1, ELFN1, CTNNB1, TJP1, LIN28A, EBF1, PRKAA1, TMEM119, DNM3, PLCB4, CILK1, TNFRSF9, PXYLP1, PELI1, PLCH2, STRADB, SYNE1, SLC6A5, WWC2, LRFN5, IL6, GUCY1B1, MT3, CYGB, FER, FREM1, ATP9B, HYAL4, MKKS, ZMYM6, RHEX, TLK2, CD2, HMGB2, HPS5, ITGA5, USP47, MALT1, CKLF, NFATC1, RRAGB, SAE1, CPT2, GPR15LG, PHKG2, LPL, SOD3, SLC3A2, MRPL46, FLOT2, NR4A1, TACC2, PDE6C, USP16, EFNA5, MAP4, PDCD1LG2, DNMBP, H2AC25, TLE3, TCP11X1, NPPB, DNAH12, MTDH, CHRND, STAC, DNMT3A, RAB29, CDC20B, RAB8B, CDH23, DMBT1, PPP2R1A, FXR2, PTPRQ, EPC1, RANGRF, TFB2M, DAB2, TNFRSF1B, NCLN, NFKB1, HDAC3, IL22RA2, PTPRS, KSR1, EXOSC4, EMP2, RPS27L, CACNG6, WNT5A, PPM1B, PPP1CC, CDIP1, RC3H1, KIF4A, F2RL3, IKZF1, EFEMP2, TGFBR3L, MFSD8, HECTD2, RAB11A, EPRS1, PFDN4, GALK1, GABRG3, UCN, GNAT2, TBX22, SPEF1, WASHC2C, CEP43, DIRAS1, LMOD1, RNF19B, RNF122, RDH10, TNFSF13B, CBLN4, TBC1D26, TRIM28, KNL1, PLA2G1B

Column: peerj-13-20467-s006.xlsx-c5_go_v2023_2_Hs_symbols-Unnamed_247
Genes (702): TAMM41, KDM1A, OPA1, GRM5, PRKAA2, HECTD1, DHFR, ENPP2, MAPK3, COL23A1, EPB41L5, PFDN5, MYH9, GRPR, CNOT2, UCN3, RRAGC, MAP1LC3B2, EPC2, NR4A2, EGLN2, HOXC4, KNTC1, CD86, SNX16, CTSC, SLC22A9, CGB7, TBX3, CHMP3, LTBP4, FIGNL1, PYDC1, TUFM, FREM2, SOX8, CHRNA7, PFN4, TMEM215, CLOCK, GUCA1B, LRRC8A, CIRBP, DNAH5, DPP9, RPAP2, SPINT1, CNOT6, PPIAL4C, POPDC3, GABRP, FANCC, GORASP1, RNF167, GPD1, CYP4V2, SCGB3A1, SPI1, KDM1B, SF3B3, ROMO1, KCNK5, HSPB1, PENK, DNAH14, P4HA1, TERB1, RAPGEF3, ITCH, SPG11, REG3A, HPS6, EXOSC7, FGFR4, NECTIN4, CHRFAM7A, SCG2, NDUFS7, MYO10, FGF3, INPP5K, NANOS3, TNFSF13B, RAB31, PLXNB1, CEP57, HDAC3, RIMS3, MAK16, PAN3, CORO1C, EZR, INSR, RAB27A, HASPIN, GDI2, SMARCC2, DTX3L, ENG, CLASP1, DHX36, KCNK9, TFAP2D, SOCS5, TBC1D5, TLR9, PLN, CEND1, RORC, FARP2, CCL23, RAMP1, PCSK1, PHAX, RPS6KB2, PAWR, DCHS1, HTR1B, PPP1R8, L3MBTL1, ITGB2, RPS6KA4, OSBPL1A, MARK2, TGS1, SCN4A, MUC1, SMARCD1, GBX1, MEGF8, KLF7, DSN1, PLD1, SIAH2, SLC18A2, GP9, UBXN10, DRC5, CDK1, FRMD8, RIPOR1, ISG20, GATA1, CREB3, NOCT, ZFPM2, KCNJ12, FBXW8, DBF4B, HMGB2, DNMT3L, TLR7, VAV1, CLEC16A, HAUS1, PLA2G4C, SHISA9, COMMD1, FBXO7, KCNC1, NCSTN, NF1, NCKAP1L, TLE4, COX15, SOX30, DAG1, IL17F, KCNJ6, CUL1, FOXO1, RNF123, MAP3K5, NPLOC4, DGKG, PIH1D2, FEN1, RARB, DHX37, RGR, PIK3CB, SPOP, DMBX1, KRT25, TFF3, THEMIS2, DOCK10, PDGFRA, COX5A, STAC2, INSC, LGALS1, H2AC4, TLR4, CYP2A13, SLC40A1, NUMBL, CD160, TIAM1, MMP14, MTMR4, MEIOC, RTEL1, SMARCB1, TYR, LNX2, GPR173, ZCWPW1, ZC3H12A, INTS3, RENBP, GBA1, BGLAP, INO80B, SYAP1, VDAC1, TRIB1, SOD3, GPER1, DKK1, PABIR3, SHISA2, CXCL8, CEACAM1, HMGB3, PCSK2, FLRT2, DPYSL3, GRIN2A, LRRN3, CR1, HTR2A, HTR2C, SP3, DIRAS2, LTA, SLC8A2, EDAR, WASHC1, CDK5R1, H3C7, WNK3, RPL5, RPS3, STRADA, EPB41L3, CLN6, MAPT, CAMK1, DDIT3, NEK4, PIP5K1A, TP73, EDN1, SCNN1A, NEK7, PI4K2B, MAPK1, TYMS, GNA15, E2F6, IKZF3, LIN28B, IRF7, RHOA, IRS2, MICALL1, TMSB15C, VAMP4, PINX1, HGS, PHPT1, GEMIN4, LEF1, HEXIM1, HBB, ARPP19, ERG28, UNC13B, JAK3, RHOF, SCNN1B, FYN, VPS13C, EREG, CHMP1A, FSTL1, CD200, MLIP, MYOCD, SLC27A2, PIM3, PPM1D, UTP6, ATR, KIF26B, HMGB1, CMPK2, EMD, IKBKG, EVI2B, FANCM, PTPRT, NCCRP1, ILDR1, TNFSF14, TSC1, F2R, HPRT1, FLRT3, CNTNAP2, RGN, PPIA, PELO, TRIM54, ELK3, C19orf12, KCNJ4, TUT4, CPTP, HRH4, HDAC2, GPD2, PRKCE, WNT7A, LRRK2, TRIM6, TFPT, GSN, MIOS, RET, KAT2A, LRP4, PIGK, HELLS, DOCK7, TFRC, NEGR1, RAC2, REV1, PPARGC1A, MAVS, HAND1, RGPD6, NAPEPLD, SNX5, SIDT2, PTPRJ, CD40, SLC1A6, PPP3R1, CHRNA5, SAR1A, FRZB, MMP9, XRCC5, CIT, VPS54, USP8, SMAP1, CD1C, RAP1A, SEPTIN4, METTL25B, IRS1, CST7, MYDGF, SYNGR1, SPACA9, MAP1B, EME1, RAB3B, PIF1, PARP1, SLC6A6, ILK, TNFSF4, MYO1A, TRPM4, YTHDF3, GATA3, VCAN, FOXA3, STX7, PRKACB, EBF2, FBXO11, DAPL1, ICAM1, FAM20C, IDH1, FOXA1, OR51E1, CYP1A1, MPV17L2, CGA, DND1, ELN, PSMD11, CEP44, PTPRF, IL2, ITGA6, FABP3, SLC25A38, EXOC5, ID4, HSP90AB1, GPSM2, SEMA3G, SPIDR, LRAT, VIPR1, GIGYF2, FASLG, HYAL1, P2RX3, CRYAB, RUNX3, CDK12, KLRC2, DMXL2, CHRNE, SLC5A11, PLXNA4, NGDN, TM7SF3, SAMD4B, IP6K2, RPS6KA2, GGTLC2, CRYGN, FCGR2B, FES, PLEKHG5, CCNI2, DYNC2H1, SHOC1, MARF1, RNF2, COL4A2, HSPD1, LGALS9, MIA3, FBXL15, MAPK15, CDC23, PLXNA2, MT-ND4, HSPA9, HOPX, E2F1, TRPA1, RC3H2, CHRM5, IL12A, UMOD, CBLL1, TREM2, HELT, PNPT1, LAMTOR3, FSIP2, NDFIP1, TNNT2, NTN1, SPHK1, CAPRIN2, NEFH, HSPA8, SLC71A1, CTSZ, GOLGA2, MRPL47, MCF2, SCIN, ELP2, SCGB2A2, IRF8, RERG, TMSB4X, OR2AP1, CDH3, NOBOX, LIN28A, RCN1, PIK3CG, GCG, CSH1, EPHX1, CACNG7, PKD2, IFT20, FPGS, MRPL15, DLC1, FLT1, CEP63, NPR1, GABRE, OR2AT4, NFKBIA, ITPR2, OR4C3, DDX3X, CDH15, PSMC5, RAB38, SEMA6C, PDK1, WDR1, DEFB127, NKX2-2, TNIP1, SIVA1, GALK2, CHCHD7, IRX4, DLL1, MED31, MYF5, KDM5A, KCNK4, INSIG1, EIF4EBP3, CFTR, ERLIN2, CXCL17, SRC, NDC1, SLC6A3, OR4M2, FBXO31, LPIN1, NHERF1, PLCG2, PHLDA2, KSR2, SAMHD1, PDE5A, MGARP, DLAT, CDH4, CCDC186, CYBA, PIK3C2A, CLEC6A, ZW10, ELAVL1, IL23R, RAB25, CNOT4, DDX20, PPFIA2, PPM1A, TESC, SLC6A1, HECTD3, NECTIN2, TBC1D2B, ITGA8, PEAR1, RPUSD1, TIA1, RIMBP3C, DLG1, CDY2A, SPAST, PRPF19, TRIM31, IL13RA2, FERD3L, PLCD1, CEP126, RSAD2, MTCP1, EPHB4, GBP1, EFNA1, MYO6, RGMA, INHBA, KCNA7, HDAC4, UBL4A, OCLN, ZIC3, VASP, ZMPSTE24, EXOSC9, MDH1B, SRGAP2, LILRA2, TOM1L2, HSD17B1, KCND2, EPS15, GRN, PRMT5, OR4D6, DBI, CSF3, CCNB1, RAG2, CHMP5, CLCNKB, SFTPA1, CD96, TNF, TPTE2, ZFP69B, ERRFI1, LRRC7, GLB1, QKI, MYL3, TRAPPC12, LGALS9C, ZNF135, FLRT1, L1CAM, CARS2, EBF4, NOD1, KIF5A, KDELR1, GPRASP3, MCM7, ETS1, MED1, PEX5L, SPRY2, GNB3, CBL, SIRT1, FER, CYP4B1, SERPINA9, ESR1, GRIN1, CDC42EP5, LMOD2, RAF1, LAMA2, SLC3A2, DAND5, HINT1, TAT, SSNA1, TENM2, SPOUT1, CD28, LRRC38, HAX1, PPP1R15B, SHB, TMED1, ZFP36L2, RBM15B, UGCG, PRKACA, SARS1, PRORP, CSHL1, CDC25A, WWC3, KIF4B, CXCL14, TMEM64, CNR1, RACGAP1, MYC, WNT2, PDHA1, TNS2, PWP1, NCALD, SOST, RBM14, PPP2CA, ERN2, PANX1, NMT1, PML, HOXB2, EIPR1, GAL3ST3, FOS, MDM2, THOC5, EPHA3, CUL3, UPP2, H2BC10, TACC3, CDC42EP2, IL17RB, CDC27, CACNG3, PPCDC, CARD6, ZWILCH

Column: peerj-13-20467-s006.xlsx-c5_go_v2023_2_Hs_symbols-Unnamed_248
Genes (697): WASF1, SEMA4A, TLR2, RGS9, CDK2, CYLD, IFI35, ISL1, DNAH6, TMSB4Y, CARD8, TOLLIP, CHCHD10, EPDR1, OXTR, NLRC3, JAG1, CHMP2A, NDE1, RPE65, CUL3, MEF2C, IDH2, RARRES2, MYL6, PPP2CA, HSP90AA1, LIN28B, IL10, TIAL1, CD209, FGF4, NR1D1, RALA, ZFP90, SPICE1, MITF, GPLD1, FPR2, PDGFRB, SCN4B, RAP1B, ZNF143, WAS, RGMA, PDK2, MYF6, NEK5, CD1E, IRGM, RUVBL1, MBL2, UGGT1, LRP11, LILRA4, MASTL, SORL1, SERPINB1, DHPS, TYMS, IL20RB, MAPK3, GPER1, PLXNC1, HES1, RARG, IRAK1, GEMIN5, UMOD, DDX56, CHRM1, DEFB128, RAB25, RERGL, EDF1, SRF, SMARCC1, COLEC10, THADA, GUCA1ANB-GUCA1A, IGF1, HSPD1, GCK, SPATA46, FZD1, FBXW5, TYRP1, COL4A3, METTL2A, RAB34, KCNK5, GBP2, TNIP2, WNT3, FASTK, ZCWPW2, RNF125, DPCD, CCNJ, SRC, FOXA2, CHRNA6, TP53, GRP, CTTNBP2, PPP1R16B, OR4D9, KANK1, SCGB1A1, NUBP1, DPYSL4, EXOSC8, OGT, DTL, FEV, INSIG2, CSH1, HDAC5, LRRTM1, NECTIN2, MIS12, NOD2, RHOH, RNF17, TIGAR, TMSB4X, GRM6, PACSIN3, MAPK8, VAMP7, L3MBTL2, NIBAN2, HOXB4, PPP1R9A, SACM1L, OR2AT4, VMP1, TSC2, PPM1E, MDH2, NEO1, ITPR3, PIGL, PF4, PSMC6, GRID2, MARK2, PWP2, PAX2, CHAT, RFT1, CLDN16, PEMT, KAT2B, CLPTM1, SLC1A7, TNF, CHMP1B, RAC1, DDX25, PRDM8, SLC2A3, OR4C45, ELAVL4, CHRNA9, FGF10, TNFAIP3, OSBPL2, USP10, UBAP2, CEACAM20, KRT20, RNF139, MRPL16, CXCR2, ZNF281, ELP3, EDNRA, INS, UCP2, SIRT3, MAPRE1, TRIM58, PPIAL4D, COP1, HAUS1, TEX11, SPRY2, MT-ND4L, EXT1, SLC8A3, SPRN, HOXA11, ZDHHC21, LGALS16, ELK4, CDH16, CACNG8, EPN1, SIGMAR1, DNM1L, MRM2, TTC7A, CDC34, STX8, LHFPL3, CLASP2, MYO15A, STK11, H2AC8, CSK, MAP1LC3A, GBX2, LPIN2, TMED10, FAS, HEG1, MED28, VTN, KCNC2, SF3B4, HDAC4, INSM1, SARS2, CST7, CNOT6, FLT4, HDAC2, PICALM, KCNK6, EMILIN1, FBXO4, DGKZ, RTEL1, MMRN2, DHFR, PRKAG2, PIGR, DMC1, PPP2R5B, MAPKBP1, FUNDC1, SOX9, PCNA, GRIPAP1, COMMD1, HFE, DMRT1, RNF20, PIK3CA, MAP4K4, KCNQ5, OGDH, RGPD8, ZAR1, TEKT1, PKD1, ISG20L2, RTP4, GJC2, CCNB2, INO80C, SIRT6, RAB5A, NFATC2, PLD2, INHA, CHRNG, EPO, GOPC, FSTL3, LRPPRC, MED4, TPCN1, RMDN3, YWHAZ, RCC2, HPCA, ERCC1, DDR1, PYDC2, DPYSL2, PCSK1N, PAPLN, FOSB, TNFSF18, CBLC, PIK3R1, RCN2, DLL1, RAPGEF4, PTPRM, MAS1, PKP1, SMARCD2, KDM5B, CRABP2, CEBPA, VEGFC, HM13, PPP4R3A, PRPF3, WBP11, NR4A3, FER, EME2, ENOX1, PID1, MRPL48, HECTD4, MCRS1, IL12B, SLC25A44, PLP1, TGFB2, CLEC4C, NODAL, LTK, DGKH, CDKL5, FABP6, LRRC8E, PDPK1, THOC1, GABRQ, CCL24, CEP131, DCHS1, PCSK4, ZFPM2, EDN3, EPS15L1, CNMD, SLC6A4, TRIM28, CDC25B, SHISA3, NEDD4, TMEM150A, SELE, KCNAB1, SLC6A7, KRT27, NKX2-5, DLG1, YY1, RHOU, VEGFA, HAND2, CITED1, CEP120, WASHC2A, FREM3, SULT1A1, CDK5, GHRL, PPCS, LAPTM5, EIF3H, ART4, HBEGF, TLX2, PTPRG, PIN4, IRX3, KEL, GNG7, POLB, LATS1, SHH, SIAH3, TTBK1, INHBB, SPAG16, IRS2, CDC42EP4, SMARCD1, RPS7, PDHA2, CDA, EDC3, LAT, CD40LG, HMOX1, SLC23A1, CEP55, HNRNPA1, FBXO2, KCNJ5, MSTN, HAUS2, CRYGS, EPB41L5, IL27RA, SANBR, TMEM100, ENKD1, IP6K3, MCF2L, KCNJ8, POU4F1, PPP1R3E, SOSTDC1, RAB39A, VIPR2, PIP5K1B, GUCY1A1, PKN1, TERB2, IL1A, GAL3ST4, ZWILCH, NLGN1, STAT1, PCGF2, IQGAP1, TRIB2, OPHN1, COX17, FICD, CLIP3, FOXC1, TRIM32, RND1, ITGA7, MUSK, PTCD3, CDY2B, SMPD1, CDC26, GNB2, HCLS1, CYP4F11, LY9, CYP4X1, DYNC2I1, CDHR2, EXOC6, TAB1, NEFL, TMIE, ITK, CCDC22, F2RL3, CDK5RAP2, CX3CL1, LRRC52, DAW1, MEIS1, FCHO1, SPOPL, FZD3, CUL2, CD8A, HTR1A, HTR2A, CUL4A, TGFBR2, GPD1L, CTDP1, SPTLC2, COBL, GBA1, DBP, IFNA2, FLRT3, DMBT1, COX5B, NOTCH1, HIPK2, TSLP, ZRANB1, GNAI1, PLA2G4D, DIRAS3, GABRG1, NGFR, ICAM1, HSPH1, LGMN, RPS6KA5, EMD, ECE1, CSAG1, RPUSD2, TNNI3, EXOSC2, RGR, RGP1, ATRX, VCAM1, MYO7A, RAB27B, CLN8, VPS35, NEDD9, ILDR2, SPIRE1, RAD18, TBC1D3, USF1, PARK7, TTK, TP53INP1, NMT2, KCNJ13, TMOD3, TNIP1, DNAH17, PSMF1, KIFAP3, CDCA8, SEMA6D, MMP16, C1QTNF12, CXCL8, CD300A, SAR1B, CLASP1, EIF4G1, MITD1, LAD1, CNOT6L, ZWINT, HSD17B10, EPHB2, LYST, DCC, NDUFS8, SIRT2, NFE2L1, RPS6KB1, DENND5B, STARD9, PLA2G1B, STAC3, PLCE1, SCNN1A, FGF11, STRADB, GCLC, CHMP4A, CACNG4, BMP2, PLXNA3, HSPB1, WNK4, REG3G, PRKD1, SLC52A1, ETV3, SLC18A3, LAMB2, P2RX4, GPR21, PSMD12, PRKACG, TF, CHRNA1, HOXC9, NAA10, FLVCR1, XRCC6, LGR4, TDO2, PFDN6, KIT, PHLDB2, KLRC3, IL2, CXCL16, SLAMF1, TRARG1, MCM8, SDC1, DOCK7, OR51E2, GBP1, RPS3, ITGB3, TH, DTX3L, TPM1, RIMS4, CYP2R1, DLD, ROBO2, CER1, PLXNB3, FGR, KDM3A, MGARP, CARD9, RASGRF1, FURIN, TLR9, TRPC4, CASP14, SPINK1, ESM1, COLQ, TBX4, RHOXF1, RGS2, HTATSF1, FBXL16, OR4M2B, SLC5A12, SEPTIN4, HACE1, LONRF1, ERLIN1, MYOCD, HTRA2, RRAS, PINX1, IFT25, CEP76, DNAJC13, MAP1LC3C, EFNB2, RRAGD, DLC1, SYNJ2BP, PEX6, FYN, DTX4, VCP, NKX2-1, TRPV1, TRPM2, RBFOX1, LPAR1, ISG15, SS18L1, GSDMD, KCND3, NEDD4L, RFPL1, EBF3, HPSE, HTR2B, SPACA1, SART1, MYLK, POLR1A, GRIN2B, CREB3L1, TBR1, PGAM2, PLXNB2, MILR1, CHMP6, CAMK1D, MYBBP1A, WDR47, STAM, PWP1, CD163, FIGNL2, TNFSF15, FMR1, FASN, CGB1, DHX9, UBXN4, KIF5B, KIF5A, SFTPA2, NELL1, LRP8, STMN1, PQBP1, MYO1B, NR2E1, CDK13, EPB41L3, NUCLEOLIN, SCNN1B, PKD2L1, GCH1, EZR, GGTLC3, H2BC11, ETFA, SEPTIN5, F2RL1, PLPP3, ESR1, DHX38, H3C8, SLC41A1, MEFV, EYA1, IVD, CYP2A6, RBM17

Column: peerj-13-20467-s006.xlsx-c5_go_v2023_2_Hs_symbols-Unnamed_249
Genes (684): GCM1, DHFR, RBFOX2, LRRK2, CRAT, CIB1, MICAL1, CHRNA1, VPS35, GRIN2C, HSP90AB1, SPAAR, CCNJL, KATNB1, DCN, PRKCH, METTL2B, SEMA4B, XCL1, GABRG2, IPPK, IRF3, ENTPD1, RIPOR2, HTR2B, GDF10, TRPV4, HOXA5, DUOXA1, PTPRH, L3MBTL3, PIP5K1C, NOX5, FKBP4, PRKCA, KCNE3, PYDC5, TEKT2, CCNB3, NKX2-3, KCNJ6, DHX40, NFKB1, EIF4G2, TPO, SF3B5, TBC1D30, PLXNB3, CD2, SIRT4, CYSLTR1, OGFR, CX3CR1, FGF7, CXCL9, KIF5C, SFTPD, MAPK12, NDEL1, KCNAB2, NF1, CTDSP1, MAPK9, NEMP1, HSD17B11, RPUSD4, PKD2, FADD, COMMD1, NR5A1, PLA2G4E, FOXB1, STAG1, SLC5A3, TREX1, RTN4, MIS18A, GPR35, SLC22A1, KITLG, RUBCN, COMMD9, STAM2, CUZD1, HDAC9, EML2, FRS2, EGR1, CDH17, TRIM37, KDM4C, IL21, CRB2, FRMD7, COL4A4, PIK3R1, DDX3X, DGKI, CDKN1A, CDK14, CDK2, STAT3, PPP1R9B, MRPL20, GIGYF2, TACR1, SPIRE2, CHRNA10, CCDC32, MYH11, HIPK4, ETV2, VSTM5, NKX2-6, RAB38, EPB42, ENSA, TPCN2, KCNH1, MMP14, SRF, HNRNPK, LAMA1, CYP4F12, PAPLN, HOXD10, SLC28A2, COL3A1, KCNK1, RHBDD3, IFNG, GPR137, COX6A1, PKP3, PPT1, ZRANB3, RIPK2, DLG1, CUL3, COX4I1, RPGRIP1L, UBXN6, PORCN, PCSK4, PNO1, HHLA2, IFT27, COPS8, RAPGEF2, GBP2, VSIG4, CGB2, OR4E1, RAB34, OR2B11, ISL1, TICAM1, SLAMF8, SEC16B, CHRNA7, MYC, SERPINB10, MYO10, CLN3, CES1, POU4F1, FGF12, HNRNPA2B1, SLC2A5, WIPI2, SLC26A1, RYR1, TAB2, CADPS, LRRTM2, POU6F1, INO80D, RNF31, TMEM131L, RHOH, RBM19, ZWINT, DLG2, SRPX2, OXR1, EXOC6B, RNF2, CDK3, ENOX2, KIAA0319, CEP135, GRM7, SLC23A2, MAPRE1, FASLG, CXCR3, OLIG2, GALNT1, EGFR, HECW1, INPPL1, JADE1, LGI1, EDNRB, NEMF, CDC27, RRM2B, FAXDC2, TKFC, MAD2L2, TP53, YWHAH, FGF5, MED1, ENTR1, GNAI2, NFIA, CACNG5, CDH5, RBCK1, MYL6B, ITGA8, THY1, HAUS2, PIGM, MAP1LC3B, FEZF1, PICK1, CCL25, ESR1, LPIN3, P2RY1, GRIN2B, SCAPER, P2RX5, RGCC, KCNJ8, DHX29, TNIP2, SQSTM1, CDYL, HMCES, RGS1, FLVCR1, CCDC47, RPN1, EPHA2, CYP2A7, CHD7, PSMD10, PPM1F, CEP85, INSR, SCNN1D, PKHD1, TTN, PLEK, NBL1, ZC3H12A, NKX3-1, RPTOR, GLI1, RDX, FLT1, SPG11, OSBPL3, FER1L5, CEMIP, FABP7, EPO, SPIN1, KCNK7, ESR2, DNAH7, FUNDC2, STIM1, HTT, PRPF31, WDR12, CBS, SFXN1, SLC52A2, CDHR5, MCF2L2, STMN3, SCN5A, SLC10A1, MBD1, MGME1, C1QTNF3, NABP1, TNNI3K, POLR1B, MAPK8IP2, TNIP3, EDC4, EQTN, NEU4, TLR4, SMAD4, SH2D1B, POSTN, EML3, PSMD13, CLEC4D, DUSP1, SLC6A8, GPR12, SMARCD2, RFWD3, NOC2L, CSH2, PEX7, FZD5, PLA2G6, TGFB3, SLC51B, SLC9A1, TMED2, GRM2, LONRF2, FSTL4, HDAC6, PPP1R1B, H2AX, MCF2, HDAC5, IL1B, VPS51, WFS1, SECISBP2, HDAC3, THNSL2, GUCY1A2, INSIG1, ELOVL1, NLGN3, UQCC2, RHBDD1, CUL7, CHMP2A, LILRA2, TOPORS, SMPD1, CYRIB, RIGI, HOXB7, SCNN1B, MARK4, DDIT3, SOX11, DIAPH1, RIN1, MT-ND5, PPP1R9A, CHMP3, NEDD9, SCLY, LCP1, EXT1, MEIS1, SASH3, CDC6, ERCC2, CLASP1, ELANE, KRT28, WASHC2C, MAP1S, CARD9, CTNS, TPM1, SNAP91, CYP4Z1, IL2RA, ZMYND11, LYN, PBXIP1, NLRP2B, WASF3, GPR37, PIK3CA, RAB39B, MYO16, MYO1C, EYA2, PDHB, OR51F1, DPYSL3, IVD, PDK3, JAG2, CD226, RELA, TSHR, SMARCD3, GK, HCN4, HCFC1, DNAH2, PARN, RUVBL2, HTR1B, QTRT1, SLC43A2, F2, RAD21, TPRN, GEMIN6, CDK9, ZDHHC15, DEFB131A, OSBP, DKK1, GCK, SIRT7, FGD1, LGALS2, TERF1, CDK5R1, VGF, NHERF1, RAB3A, TNFRSF10B, HAS2, STXBP1, IQGAP1, DRG1, MCU, DCHS1, HAUS3, GET4, CXCL2, SEMA5A, MYSM1, PFN1, PDIA3, FOXJ1, TMSB4Y, NDUFV1, VIM, FN1, RASL10B, LATS2, ARV1, AURKA, DHX36, CHMP7, TEX19, IGF2BP1, MLKL, CLASP2, RAC1, SLC16A7, EXOSC9, DMRT1, GLI2, CD177, SLC18A2, COASY, PHF6, PLXNA4, NKTR, WNT10B, HES2, PRKG1, CHMP4B, ZNFX1, HTR2C, KLRC4-KLRK1, KCNJ14, ITGA2, RB1, FXR1, TNFSF18, CD300LF, MSX1, ITGB4, DEFB114, LILRB1, DNAJA3, CNOT6L, TICRR, LRRC55, SRC, EPHA1, H2BC12, RCAN1, CMKLR1, SAMHD1, ELP4, PPBP, FCSK, SPATA2, CEP57, OR4C46, DLL4, NEFL, DMGDH, IPMK, RCN3, CLDN1, KCNK6, NRP1, PIK3AP1, EEF1E1, DPY19L2, DGKD, NOS1, MYCBP, CSRP3, PCSK5, TRIP4, STUB1, GPT, MDN1, NHLRC1, SELENON, TNFRSF11A, TFR2, FERMT1, PTPRM, ECT2, SULT1A3, IL12RB1, CREB3L3, GIT1, IFNA1, VSX1, TNXB, PYCARD, TNFSF11, PPIAL4E, CASP4, STK3, SUPT3H, PRDM14, ERLIN2, LHFPL4, MIS12, CLPTM1L, CD8B, TSSK1B, GOLGA1, IL11, LEP, FBXO45, PELI1, BMP5, SBF1, TCTN1, KDM5C, OR4N2, DYNC1H1, NR1H2, TTBK2, LSM1, CDC73, UHRF2, DEAF1, EXOSC3, TNFSF4, UCN3, DPYSL5, PFDN5, CRYM, HNRNPA0, MELTF, MMD, ME1, TAOK2, MYOD1, MRPL17, PML, CUL4B, DNAJC13, F3, COLEC11, EPN2, CEP290, CAMK1G, ITCH, GSTP1, SHISA6, HPS6, TRIB3, LRRC24, TXN, ESYT1, UGGT2, ETFB, RGS14, ZNF385A, FZD10, ZGPAT, FOXC1, KAT2B, PCGF2, RNF126, TTC7B, IDH3A, KLF6, TBX5, TNF, PPP4R3B, CNOT7, STAG3, KCNA1, SPAG17, ICOS, UBAP2L, DNAJC3, IFNB1, PLA2G2A, FCRL3, THUMPD2, RNF217, DRAXIN, GABRR1, HRAS, PTPRO, SMARCC2, MCM9, KCTD12, KANK2, NEK6, CEACAM3, ROMO1, USP17L2, PIP5K1A, S1PR1, IGFBP5, WASF2, EXTL3, CR1, NFKBID, CHCHD3, EBF4, ELL, FZD4, CDC25C, CLDN17, SEPTIN1, FOSL1, MRPL49, KIF5B, PRKAG1, GPR21, IRX4, GPRASP3, MED6, MTOR, CARNS1, TMEM38B, CHRNB1, DZIP1L, LGR6, FBXL5, JMJD6, RHOA, SMURF1, PCSK1, GBP3, FBXO22, PLCG1, NPC1L1, RPS6KA6, PRNP, CSNK1D, GUCA2A, LIMK1, FIG4, METTL14, GNG8, IL7, PPP1R3G, IFIH1, FBXL17, ROCK1, ITGAM, WNT3A, SEMA7A, CD44, HES1

Column: peerj-13-20467-s006.xlsx-c5_go_v2023_2_Hs_symbols-Unnamed_250
Genes (684): STC1, CXCR2, SULT1A4, CYP2B6, HNRNPAB, GBP4, PPT2, CASP8, EIF4G3, TIAM1, NEXN, SGPP1, PRKACA, CARM1, SLC1A5, ESR2, GDF15, SAMHD1, FZD9, GSK3A, TRIM27, TRPM6, TRPV1, SPAG6, TBX6, FAM3A, GRIN2D, MAP3K7, EXT1, ENPEP, M6PR, MON1A, TAOK2, FGF13, MEGF8, KCNK9, TAC1, P2RY6, SCNN1G, CXCR4, NFE2L2, DUOXA2, DLG5, TNNT2, CDC26, FMNL3, CLCN4, DHX33, CENPE, RIOK2, CDH1, CTSB, CEP57L1, LILRB2, SCN7A, PLK1, KIF6, DHX58, WLS, ESX1, GBP3, TWIST1, WDR18, SIRT6, RGS9, MAP1LC3B2, EYS, TMED3, WNT4, PLEKHN1, TPR, MCOLN1, RGS10, MALT1, HAUS4, MYL7, DST, PIK3CA, KCNJ8, ZC3H12D, DCHS2, IPPK, ELL2, RIOK3, FGF6, OR51F2, FSHR, WNT11, SAMM50, MMP2, TNIP3, TRIM28, WASHC5, NFIB, KLRD1, NR1H3, CGB3, GABRG3, NHLRC3, UCN, TRAF6, DCN, CYLD, CPEB3, PIKFYVE, HOXD12, NLGN4X, FABP1, DHFR, ME2, SERPINF1, H2BC12L, OR4C5, HDGFL2, PLA2G4F, STAU2, TM7SF3, KAT2A, LHFPL5, NEUROG3, CXCL12, GRM3, TMIGD2, RHNO1, PMPCB, IQGAP3, MCIDAS, CTLA4, DRAM1, FGF8, RBM4, TNFSF8, NHERF2, HRG, SLC4A8, CACNG6, CYP4F2, TOGARAM1, FRA10AC1, LGALS9, EPN3, WNK3, STBD1, SCFD1, CHRNA2, ITGA2, ITK, PLCG2, ETFBKMT, TREX1, FEZF2, GPER1, DNAJC6, L3MBTL4, MITF, IFNA10, CEBPB, CDC40, COMT, IQGAP1, LRRC4B, CXADR, EXOSC5, TOMM70, DEFB131B, KDM7A, PIK3R2, MMGT1, EGR1, PYDC1, EXOC7, SMPD3, EYA3, CHD8, LSM2, MEX3C, CD8B2, CD247, TADA3, SLC24A1, RPN2, PRKCB, VPS52, OSBPL6, FOXC1, TRIM72, FZD7, CLASP2, CD74, TRH, CCND1, HGS, RBFOX3, RIN2, RAB3B, H2AZ1, DAG1, VEGFA, CDK5RAP3, DRD1, PHLDA2, STAG2, GK2, ENTR1, SCIMP, SPATA22, LONRF3, LAMA2, HEG1, LRRTM3, FBXO5, SLC30A1, HP, FBN1, F2R, DYNC1H1, GABRR2, PIGN, CHCHD6, RGCC, SHB, RAB35, LIPA, AS3MT, NKX2-8, PDHX, HSD17B12, P3H1, ITGB5, SCN11A, MRPL18, SIAH2, RHOB, PCSK5, NEK7, HRAS, RAD23A, GRIP1, IL21R, MTHFD1, TMEM176A, NLGN1, DLG3, FLT3, FZD5, DHX57, ECE1, CLEC4E, PPM1G, HES3, FES, TRIOBP, TIMELESS, CRABP2, OR4N4, STK11, PLXNB1, HNRNPC, LGR6, HTT, CDK10, GPT2, RRM2B, VMAC, IGHMBP2, TH, SMAD3, GPR137B, NOP53, PPIAL4F, THUMPD3, ICOSLG, LILRA4, FBXO24, NOS2, RNASE10, CREM, RNF31, LOX, E2F7, RYR2, CCL26, RHOA, GALNT10, CHMP2B, MEFV, TSC1, FOSL2, MYO18A, RRAGA, UHMK1, PLA2G2D, SI, IL1R2, CORIN, CNOT8, PPP1R9B, OR2B2, MRPS2, ERCC3, EDN1, NCEH1, EEA1, SPPL2A, SLC22A10, NFKBIZ, RBM20, SCNN1D, PRKCE, KCNAB3, CCDC91, OLFM1, TNFRSF14, PRKAG2, LRRC4, SNCA, IGF1, STK4, RPS6KB1, PLCB1, METTL16, PDGFRA, CTNNB1, SMARCD3, THAP11, ETNK1, P2RX6, SERPINB11, CMTM5, DHX9, SUGT1, GPR3, IFRD1, KCNN4, FER, EPS8L2, ZKSCAN3, MYO1C, WASHC3, ERAP1, PKD1, MAK, LCMT1, KIFAP3, SMO, SLC43A3, MEI1, CFLAR, PIP5KL1, IGSF11, UMOD, CEACAM4, FLNA, NPC1, INSIG1, FRMPD4, HTR1D, SH2B2, MMP12, NMT2, VSNL1, COPS2, CHRNA9, MAPKAPK5, TUT1, SEC14L1, CEP152, IGF2BP2, MEIS2, LRSAM1, DDX19B, KRT6A, PRKCG, EGR2, SDS, HAMP, NOG, PIK3CB, PINK1, IFNG, NUMB, NKX6-1, CD24, PRPF38A, RNH1, KMO, TEKT3, MED7, GABARAPL2, MAPRE2, TNFRSF19, FECH, FERMT2, SLC5A8, KLF4, CHRNB2, ESYT2, KCNA10, GML, SLC6A19, DNAH3, CREBBP, JMJD6, CD36, POLR1C, RAB3A, ZBTB1, POLR2D, BMP6, MICAL2, IRS1, GUCY1B1, CCNK, OSBPL10, TPTE2, CDK1, HOXD13, CAMK2A, XCL2, IL9, SEPTIN10, MISP, CUL5, PPP1R8, DNAJC10, ITGA9, PLSCR1, CDKN1A, METTL3, DNAH8, KCNJ15, DICER1, PTPRT, ELOVL2, PTPRR, RAPGEF6, SRC, CEP97, DNAJB1, SRRT, MRPL50, TNFSF4, DDX3Y, MYOCD, POU4F2, HYAL2, RUFY3, GID4, SELENOK, CC2D1A, SMURF2, RIT2, UCP1, PTPRJ, PROK2, KARS1, MTPN, CUL4A, MT-ND6, MPL, DGKK, DSP, RAP2A, CREB1, COL4A5, KCTD16, GAS6, EFNA1, SYS1, SERBP1, RRN3, STIM2, CLDN19, PDK4, UGT1A1, CHRNA10, PFN2, NUCKS1, NAAA, DAB2IP, FBH1, OR10J5, LRP1, HLA-A, ENTPD2, HDAC5, COX6A2, INO80E, EZR, IFT81, ZNF516, TTBK2, DRAXIN, SLC46A2, SLC30A2, RNF128, SPART, RBPJ, PPP3CA, FSTL5, GREM1, CLSPN, SLC6A9, PSMD14, WDCP, SRCIN1, FAP, ELP5, CD180, SSBP1, DMRT2, VAMP2, HDAC6, ERBIN, CSHL1, FATE1, GPRC6A, CDT1, EGLN1, KCNK2, HES5, OR4E2, TCAF1, STIL, RUFY4, PHACTR4, SERPINB3, SPHK1, FGD2, CRYZ, HAUS3, RAB7B, HOXD11, SLC2A4, GNAI3, WFDC10A, DNAJC5, PSME1, STAM, COG3, LEP, GRB7, HNRNPM, CADPS2, ERC2, WNK1, RELN, CDK15, KANK2, NPHP1, CDC73, ELOB, CLDN4, NAB1, NEMP2, HECW2, CARS1, EMP2, PRDM16, PRLR, MPC2, CNR1, TSSK2, SMARCE1, DLX5, RAP1GAP2, KCNK7, PSEN2, F2RL1, PKLR, CEP85L, ISL1, RHBDF1, FOXC2, RWDD1, SGCB, FBXL18, FOXB1, MCMDC2, INSIG2, FOXJ2, TIRAP, DDAH1, ZMYND8, KCNH1, TKTL1, PHB2, GPRC5A, CDK5, OPHN1, NDN, PRNP, MYO1D, TBC1D3B, GEMIN7, SYDE1, TRIM38, RBBP8, NDUFV2, PPIA, KATNBL1, KLHL25, HIRA, SEMA4C, GFI1, NEURL1, RDH5, STRBP, SMARCD1, CTNNA1, WT1, CIB2, HDLBP, TST, QTRT2, ESRRA, PARP9, PLXNC1, TFRC, CLSTN1, GLI3, TESMIN, TFAP2C, KAT2B, GCM2, DEUP1, ROCK1, IL15, RUBCN, GIT2, AURKB, EPHA3, TRRAP, HVCN1, CIB1, EFEMP1, CDH18, KCNIP2, LTA, MBD2, PKIA, KIF5C, PDCD6, EPHA1, MICALL2, TNFRSF11B, KDM5D, IL1RAPL1, RNF8, IDH3G, NKX2-5, DMTN, KIRREL1, GPI, TACR2, HDGFL3, SMARCA2, MAPK9, PQBP1, IL2RB, UVRAG, PATL1, PRKCI, PCNA, UBXN8, PDX1, ROPN1, COX4I2, MYH9, PPP2CA, PHF10, MYH3, ITGA3, IL12B, SEC24A, CXCL3, CHMP4A, EZH2, PCSK6, NAB2, NABP2, SF3B6, WDR1, C2CD2L
